Paper: PMC3773080
Source: Rummagene, which extracts columns of genes from supplementary tables. Genes are given as human symbols even where the study used another organism, and not in the table's order.

Column: v1.xml-Table_2-Nearbygene
Genes (14): ADAMTS9, CAMK1D, FTO, GCKR, IGF2BP2, JAZF1, KCNJ11, MTNR1B, NOTCH2, PPARG, TCF7L2, THADA, TSPAN8, WFS1
